Gene lists read by software from the paper's tables and supplementary files (Rummagene). Names were converted to human gene symbols, whatever the organism studied; row order is not kept.

Genes (845): ABI2 ACBD5 ACSL3 ACSL4 ACSL6 ACTB ACVR1 ACVR1C ACVR2A ACVR2B ADAM10 ADAM17 ADAM19 ADAM23 ADAMTS12 ADAMTS6 ADAMTS8 ADAMTSL3 ADGRB3 ADM ADRB2 ADRB3 AFTPH AGO3 AGO4 AHCTF1 AHNAK AKT3 ALDH5A1 ALG9 ALKBH5 ALS2CL AMER1 AMOT ANKIB1 ANKRD12 ANKS1A ANKS1B ANKUB1 APBA1 AQP11 ARAP2 ARB2A ARHGAP20 ARHGAP28 ARHGEF38 ARID3B ARID4A ARK2C ARL2 ARMC8 ARMCX6 ARPP19 ARPP21 ARSB ART3 ASAP1 ASH1L ATAD2B ATF2 ATG4A ATOSA ATP11C ATP1A2 ATP1B1 ATP6V1B1 ATP8B1 ATXN7L3 AVL9 B3GLCT BACH1 BAG4 BAZ2B BBC3 BCAT1 BCL2L11 BFAR BICC1 BNIP3L BOD1 BORA BSN BTN2A1 BTRC C1orf21 C22orf42 C8orf58 C9orf153 CA12 CACUL1 CADM1 CALCR CALHM5 CAMSAP1 CAMSAP2 CAMTA1 CAPN15 CAPRIN2 CASZ1 CBL CBX4 CBX5 CCDC121 CCDC28A CCDC6 CCNE1 CCNJ CCNJL CCNT2 CD200 CD2AP CD5L CDC37L1 CDC42BPG CDC42SE1 CDCA4 CDK13 CDK17 CDK5R1 CDK7 CDK8 CDKN1B CELF4 CELSR2 CEP350 CEP76 CFAP299 CFAP45 CFAP47 CFAP96 CHAC1 CHAMP1 CHAT CHEK1 CHFR CHL1 CHORDC1 CILP CIPC CITED4 CKAP4 CLASP2 CLCN5 CLDN12 CMPK1 CNOT6L CNPPD1 COIL COL13A1 COL19A1 COL1A2 COL27A1 COL3A1 COMMD7 COP1 COPS3 COXFA4 CPEB1 CPEB2 CPEB3 CPSF2 CREB5 CTBP1 CTH CTTNBP2 CTTNBP2NL CUL5 CXCL11 CYLC1 DCAF12 DCAF8 DCBLD1 DCDC2 DCP1B DDI2 DDX3X DDX3Y DDX6 DENND10 DENND11 DERA DESI1 DET1 DHX30 DIO2 DIP2C DLEU7 DLGAP2 DNAJB12 DNAJC21 DORIP1 DTNB DYM DYRK1B E2F3 E2F7 EBF2 EBF3 EDA EDEM1 EDN1 EEF1B2 EFCAB10 EFCAB14 EIF4A1 EIF4G3 EIF5B EIPR1 ELAVL1 ELAVL4 ELFN1 ELK4 ENAH EP300 EPB41L5 EPC1 EPHA2 EPHA7 EPN2 ERC2 ERCC6 ESR1 ESRRG ETNK1 EZH2 FA2H FADS1 FAIM FAM117B FAM156B FAM168A FAM222B FAM53C FAM78B FAM89A FBXL19 FBXO11 FBXO28 FBXO33 FBXW7 FCHO2 FGD1 FGF1 FGF11 FGF2 FGF9 FICD FIGN FLVCR1 FMR1 FNDC4 FNIP1 FOSL2 FOXJ2 FOXN3 FOXP2 FRAS1 FRAT2 FRMD4B FRZB FUT8 FXR1 FZD10 FZD5 G3BP2 G6PC3 GABPB2 GAL3ST3 GALNT1 GAN GAREM1 GAS7 GATC GDF6 GFER GIN1 GLI3 GNE GOLGA6L2 GOPC GPALPP1 GPM6B GPR137C GPR155 GPR52 GRP GSG1L GSK3B GSPT1 HAND1 HELZ HGF HIP1 HIPK3 HLA-F HMGA1 HNF1B HNRNPA2B1 HNRNPH2 HNRNPR HOOK3 HOXA5 HOXB1 HPGD IFFO2 IFT56 IGDCC3 IGF1R IGF2BP1 IGF2BP3 IGLL5 IGLON5 IGSF1 IHH ILDR2 ING3 INO80D IPO7 IQCJ IRAK1 IRF1 IRS1 IRS2 IRX2 ITGA5 ITGAV ITPR2 JADE1 KBTBD8 KCNH8 KCNJ2 KCNK2 KCTD21 KDM6B KDSR KHNYN KIAA2013 KIF16B KIF26B KIF3C KIF5C KLF7 KLHDC8B KLHL42 KLK4 KMT5A KPNA3 KSR1 KTN1 LANCL2 LANCL3 LARP1 LCA5L LCNL1 LCOR LCORL LDLRAD3 LHFPL6 LHX2 LIN28A LIN28B LMBR1L LOXL2 LPAR6 LPP LRIG2 LRP1B LRRC2 LRRC73 LSM11 LSM12 MAB21L1 MACC1 MAGIX MAML1 MAP3K1 MAP3K9 MAP4K3 MAPK6 MAPK8 MAPKAP1 MARCKS MARF1 MAST4 MBD2 MBNL2 MDM4 MED13 MED26 MEF2A MEF2C MEGF9 MET METTL4 MFHAS1 MGAT4A MIER1 MIER3 MIX23 MMAA MMP16 MOB3B MORC4 MPZ MRAS MRFAP1 MRS2 MSH6 MSI2 MSMO1 MTDH MTM1 MTMR3 MXD1 MYB MYCN MYH13 MYH9 MYO18A N4BP1 NAA15 NAA60 NAALADL1 NAB1 NABP1 NAIF1 NAP1L5 NCR3LG1 NEFM NEK10 NEK7 NEXMIF NFAT5 NFIL3 NGF NHS NIPBL NKAIN2 NOS1 NPEPPS NPIPB11 NPNT NR4A3 NR6A1 NRSN2 NTNG2 NUDT11 NUFIP2 NUP153 NUP160 NUP37 NUP58 NUS1 NUTM2E NYNRIN OMG ONECUT2 OSBPL11 OSER1 OSMR OTUD3 OTUD4 PABPN1 PALM3 PAN2 PAN3 PAPPA PARP1 PARP6 PARP8 PBRM1 PBX1 PBX3 PBXIP1 PCBP4 PCDH1 PCDH10 PCDH8 PCDHA2 PCDHA3 PCDHA4 PCDHA6 PCNP PDCD10 PDGFRA PDS5B PDZD8 PEAK1 PER2 PEX13 PFN2 PGF PHF20 PIGH PIM1 PIP4P2 PITPNC1 PKD2 PKIA PLAG1 PLCB1 PLCL2 PLEKHA3 PLEKHG6 PLOD2 PLPPR1 PLXNC1 POLE4 POLR3G POM121C PON2 POPDC1 POU2F1 POU2F2 POU3F2 POU6F2 PPARGC1B PPM1D PPP1R15B PPP2CA PPP2CB PRDM4 PRKAR2A PRKCB PRKCD PRKCH PRKCQ PRLR PRR23A PRRC2C PRRG1 PRTG PSD3 PTAR1 PTBP3 PTCH1 PTEN PTH PTPDC1 PTPN22 PTPN3 PTPN4 PTPRD PTPRF PTPRK PTPRZ1 PUM2 PURA PWWP2A PXT1 QKI RAB11FIP5 RAB5A RAB9B RAET1E RAF1 RAI2 RANBP10 RAP1A RAP1B RAP2C RAPH1 RARS1 RBBP4 RBM24 RBM39 RBM42 RBM46 RBM5 RBM6 RBMS1 RBPMS2 RC3H2 RCBTB1 RCC1L RECK REEP3 REL REV3L RFX3 RFX7 RGMB RGS7BP RHOQ RIC1 RICTOR RIMS1 RNF138 RNF141 RNF2 RNF6 RNFT1 RORA RPGR RPS6KA6 RPS6KB2 RRAS2 RREB1 RRM2 RRP15 RSBN1 RSBN1L RSPO3 RSPRY1 RSRC2 RTCA RTKN RUBCN RUNX1T1 RUSC1 S1PR1 SAFB SALL1 SAMD12 SAMD8 SEC61B SEC63 SECISBP2L SEL1L3 SEMA6D SENP5 SERF1A SFSWAP SGMS2 SGPP1 SGTB SIPA1L2 SKI SKIDA1 SKIL SLAIN1 SLC11A2 SLC16A2 SLC17A7 SLC20A2 SLC22A23 SLC25A16 SLC25A48 SLC2A3 SLC30A7 SLC35A3 SLC35D2 SLC35G3 SLC39A1 SLC39A10 SLC46A3 SLC4A4 SLC5A3 SLC6A1 SLC6A13 SLC6A5 SLC7A11 SLIT1 SLIT2 SMAD1 SMAD7 SMARCD1 SMIM3 SMURF1 SMYD5 SNCA SNN SNRK SNTB1 SNX25 SOCS6 SPATA2 SPATA32 SPG11 SPI1 SRCAP SREK1 SRGAP1 SRL SRP19 SRP68 SRPRA SRRD SSX2IP ST18 ST6GAL2 STC2 STK33 STK39 STOX2 STRADB STUM STX3 STYX SULF1 SUMO1 SV2A SYBU SYNCRIP SYT10 SYT11 SYT2 SYT3 TAF3 TANC2 TAOK1 TBC1D15 TENM1 TENM2 TENT2 TENT5D TET2 TET3 TFAP2D TGFBR1 TGOLN2 THAP2 THRAP3 TIA1 TIMCC TIMM17A TLK1 TLL1 TLL2 TMCC2 TMEM132A TMEM161B TMEM170B TMEM183A TMEM212 TMEM41A TMEM74B TMIGD1 TMPO TNFSF13B TNRC6A TNRC6B TNRC6C TOB1 TOP1 TP53TG3 TP53TG3C TP53TG3D TPRG1 TRABD2B TRAF6 TRAM2 TRIB2 TRIB3 TRIM2 TRIM71 TRUB1 TSC1 TSLIG3A TSPAN11 TSPYL2 TTC13 TTC17 TTLL4 TTPAL TVP23B TVP23C TXNIP UBE2W UBE4B UBLCP1 UBN2 UBQLNL UBR2 UBR3 UBR4 UBXN2B UBXN7 UGCG UGGT1 ULK2 ULK3 USF3 USP15 USP25 USP34 USP44 UTRN VANGL2 VDAC1 VEGFA VKORC1L1 VPS26A VPS54 VSTM4 VSTM5 VWC2 WAPL WDR47 WEE1 WIPI2 WNT3A WNT7A WNT9A WWTR1 XKR4 XKR8 XPO1 YES1 YOD1 YTHDC1 ZBTB18 ZBTB2 ZBTB20 ZBTB26 ZBTB34 ZBTB37 ZBTB39 ZBTB4 ZC3H11A ZC3H4 ZDHHC6 ZDHHC9 ZFPM2 ZFYVE26 ZHX1 ZHX3 ZIC3 ZIC5 ZMYM2 ZNF117 ZNF141 ZNF19 ZNF20 ZNF217 ZNF253 ZNF280C ZNF341 ZNF367 ZNF395 ZNF410 ZNF429 ZNF430 ZNF462 ZNF536 ZNF598 ZNF654 ZNF675 ZNF726 ZNF736 ZNF738 ZNF773 ZNFX1 ZSCAN29 ZSWIM6
Column: aair-13-576-s003.xls-aair-13-576-s003-Unnamed_2
Caption: for these 52 DE miRs from the DIANA MicroT-CDS database (miTG score ≥ 0.9, **Supplementary Table S3**)  Supplementary Table S3List of putative target genes of differentially expressed miRNAs from DIANA MicroT-CDS. Shown are genes with predicted score of binding > 0.9

Paper: PMC8255344
